Paper: PMC10963097
Source: Rummagene, which extracts columns of genes from supplementary tables. Genes are given as human symbols even where the study used another organism, and not in the table's order.

Column: jvms-86-247-s001.pdf-3-Unnamed_0
Genes (7): SOX17, NANOG, TUBB3, CXCR4, SOX2, KDR, PAX6
